Paper: PMC6519031
Source: Rummagene, which extracts columns of genes from supplementary tables. Genes are given as human symbols even where the study used another organism, and not in the table's order.

Column: PATH-247-293-s007.xlsx-microarray_data-Unnamed_2
Caption: rate‐corrected P value cut‐off of 0.05. Microarray data are available in supplementary material, Table **S1**  Table S1. Microarray data used in Figures 2 and 4  Click here for additional data file
Genes (9): TAP1, ITGB1, ABCB1, ABCB7, ITGA1, ITGA2, TAP2, ABCB6, ABCB10
